Paper: PMC3412851 (part 7 of 9)
Source: Rummagene, which extracts columns of genes from supplementary tables. Genes are given as human symbols even where the study used another organism, and not in the table's order.

Column: pone.0042377.s001.xls-104T_vs_104N_down-Unnamed_22
Genes (385): ABCA1, ABCA3, ABCC5, ADAMTSL1, ADARB2, ADGB, ADGRV1, AGAP9, AIFM1, AK4, AKR1C1, AKR1C2, AKR1C3, ALDH1A3, ALG13, ALG1L2, ALOX12B, ANXA8, ANXA8L1, ARHGAP44, ARHGEF33, ARHGEF7, ARIH2, ASB6, ASCC1, ATG13, ATP1A1, BABAM2, BIRC6, BLOC1S3, BMP7, BPHL, BRWD1, BZW1, C1orf116, CALCOCO1, CAP2, CAPN7, CASK, CASP10, CATSPER2, CATSPERT, CCDC146, CCL14, CCL15, CCN4, CD59, CDC50A, CDH4, CDYL, CEL, CEP170, CFLAR, CLCA4, CLIC5, CLMN, CNN2, CNOT1, CNOT10, CNOT4, CNPY1, CNTN2, COL25A1, COL9A3, COPG2, COPS8, CORIN, CRAT, CROT, CTIF, CYP1B1, CYTH2, DCAF8, DCST1, DDX3X, DDX4, DGKB, DHFR, DHRS4, DLC1, DMAC2, DMD, DNAH2, DNAJC3, DNPEP, DPP4, DTL, DYNLL1, EFCAB13, EHBP1, EIF1AX, ENTHD1, ERC2, EXOC3L4, FAAH2, FAM151B, FAM25C, FAM25G, FANCD2, FANK1, FBXL13, FCHSD2, FGF14, FHIP1A, FKBP1A, GABRA3, GALNT9, GALNTL6, GARRE1, GBP5, GCFC2, GCNT2, GCSH, GFPT1, GJA9, GLDC, GLIS3, GPATCH2, GPRIN2, GSTM3, GTF2A1L, GTPBP1, H2AZ2, HARBI1, HDAC7, HDHD2, HHATL, HIC1, HIF1A, HOXA1, HOXA11, HOXA7, HOXB13, HOXB3, HOXB5, HOXB6, HOXC4, HOXD10, HOXD13, HOXD8, HRH1, HSFX1, HSFX2, IFITM3, IFNG, IGF2BP3, IGLL5, IGSF1, IL26, IL6R, ISM1, ITCH, JAK1, JMJD1C, JMY, KCNJ14, KCNQ1, KDM4A, KIAA0825, KIAA1671, KIAA1755, KTI12, L3MBTL1, LAMTOR3, LDLRAD4, LEPR, LMAN2L, LMX1A, LOC100533997, LOXL1, LRBA, LRRC8C, LYG1, LYPD6B, LZTS2, MAGEA10, MAGI2, MATN1, MDM4, MIA2, MICU2, MIEN1, MINK1, MLH1, MLLT3, MOBP, MORF4L2, MRPL19, MRRF, MSC, MYCBP, NAALADL2, NAV1, NDST3, NEBL, NEGR1, NEK7, NGRN, NKX2-1, NME7, NMRK1, NNT, NOX4, NR4A1, NR4A3, NT5C, NTN4, NUDT15, NUDT16, NUMA1, OR13H1, OSTF1, OTP, PARD3B, PARD6G, PBX3, PCBD2, PCCA, PCDHB14, PCMTD1, PDE4D, PDE6B, PDIK1L, PDLIM2, PDZD7, PEA15, PEX26, PHC3, PHF1, PLEK, PLPP3, PLXNA4, POLA1, POP4, POU5F1, PPP1R15B, PPP2R5E, PPP5C, PRAC1, PRKAR2B, PRKCQ, PRKX, PTGER3, PTK7, PTP4A2, PTPN21, PTPRG, PUDP, QSOX1, RAB3GAP2, RABL3, RAE1, RAI2, RALGAPA1, RAPGEF3, RARA, RASA2, RBBP4, RBKS, RBM14, RBM14-RBM4, RCC1, RFX3, RFX5, RGPD1, RGPD2, RGS5, RHBDL2, RHD, RNFT1, ROBO2, RPA1, RPH3AL, RPL21, RRAGC, RSBN1L, RSRC1, SAT2, SCCPDH, SDCBP2, SEC13, SELL, SEMA6D, SF1, SFI1, SFXN5, SH3BP5, SHBG, SHH, SHROOM1, SHROOM3, SIX3, SLC16A1, SLC25A6, SLC44A3, SLC7A13, SLCO4A1, SLIT3, SMARCA5, SMCO4, SMIM14, SMPD1, SNRPB2, SNRPC, SNX14, SPATA17, SPATA6, SSX3, SSX4, SSX4B, SSX5, ST3GAL3, ST7, STAG1, STIM2, STON1-GTF2A1L, SUCLA2, SUSD3, SVIL, SYN2, SYNC, SYT15, SYTL4, SZT2, TAL1, TANC1, TBR1, TCF12, TECPR2, TENM4, THSD7A, TLR6, TLX3, TMEM131, TMEM18, TMEM70, TONSL, TOP6BL, TPM4, TRAP1, TRIM3, TRPA1, TRPC5, TRPV2, TSPAN9, TSSK4, TXNDC12, UBAC2, UBE2L3, UBXN2B, UBXN6, UGDH, UGGT1, UGT1A10, UGT1A4, UGT1A5, UGT1A6, UGT1A7, UGT1A8, UGT1A9, UNC45A, USP54, VDR, VPS13A, VTI1A, WASL, WBP2NL, WDR24, WDR81, WDR83, WLS, WNK3, WT1, XKR6, ZBTB17, ZBTB20, ZBTB46, ZCCHC10, ZEB2, ZFY, ZMPSTE24, ZNF280D, ZNF385B, ZNF473, ZNF667

Column: pone.0042377.s001.xls-109T_vs_109N_up-Unnamed_22
Genes (247): ACAA2, ADAMTS2, ADAMTS6, ADCY5, ADK, AGAP1, AGO4, AGPAT4, AGPS, AKAP19, AKT3, ALS2, ANKRD44, ANXA2, ARL17A, ASH1L, ATF7IP, ATG10, ATG12, ATP6V1G3, ATP7B, ATRIP, BANK1, BIRC5, BTBD2, BTBD8, C1RL, C2orf81, C8orf44-SGK3, CA6, CARD8, CARNMT1, CASP12, CCDC50, CCL14, CCL15, CCR6, CDC50B, CEP295, CEP43, CFAP61, CFLAR, CHD6, CHKA, CLEC4A, CNP, COXFA4L2, CRIM1, CTAG2, CTSO, DENND3, DIPK1B, DMD, DOLK, DTX2, DUSP4, DYRK2, ENO1, ENOPH1, EPB41L4A, EPS15L1, ERGIC3, EXOC4, EXOC6B, EYA2, FAM156A, FAM156B, FBLN2, FBXL13, FKBP5, FOXN3, FRK, FRMPD4, FUBP3, GAB1, GALNT15, GGNBP2, GLRX5, GLS, GMDS, GON4L, GPBP1L1, GPHN, GPR157, GUCY1A1, H2AC18, H2AC19, H2AJ, HELZ, HIKESHI, HILPDA, HINT1, HLA-B, HNRNPDL, HOXB2, HSF2BP, IBA57, IFT172, IL17RA, INTS6, IPO13, IRF2BP2, ITPRIPL2, ITSN2, JPH3, KCNQ3, KMT2C, KPTN, LAGE3, LAMA5, LCAT, LDB2, LRRC37A2, LST1, LYST, MAPK14, MAPRE2, MET, MFAP3, MIGA1, MINK1, MMP24, MR1, MSH6, MTFP1, MTHFD1, NAPA, NBPF11, NCR3, NEK7, NFIB, NIM1K, NMT2, NR4A3, NRXN3, NSMCE2, NTN4, NUP153, NYX, OIT3, OSBPL9, PAM, PCGF3, PCSK5, PDCD4, PDIA5, PEAK1, PGCKA1, PITPNB, PLXNA2, PLXNC1, PRKAG2, PRKCH, PRLR, PRRC2C, PRSS1, PRSS2, PRSS57, PSIP1, PSMB7, PSMB8, PSMD14, PSMD5, PTP4A1, PTPRC, PTPRM, PTPRN2, RAB10, RABL2A, RAD51B, RBPMS, RCC1, RNASEH1, RNF11, RNF13, RNF32, RPL37A, RPP38, RUNX1T1, SATB2, SCML2, SCUBE3, SDCCAG8, SEC14L1, SEC14L2, SEC24D, SF1, SFMBT2, SGK3, SHMT2, SLC15A3, SLC16A4, SLC22A5, SLC25A21, SLC2A14, SLC2A5, SLC2A7, SLC38A2, SLC39A10, SLC4A5, SLC9A3, SLF2, SMARCAL1, SND1, SPECC1L, SRGAP1, SRPK2, SRSF1, STX3, SYNPO2, TAF9B, TAP1, TBC1D22A, TESC, TFCP2, THUMPD2, TICAM2, TLDC2, TMA7, TMC1, TMED7, TMED7-TICAM2, TMEM132A, TMEM161B, TMEM254, TNFRSF14, TNPO3, TNXB, TOR1AIP2, TRAF3IP3, TRIM2, TRIP11, TTC21B, TTC28, TTC39C, UBAP1, UNC13B, VIM, WHR1, ZBTB37, ZEB1, ZEB2, ZNF143, ZNF318, ZNF449, ZNF506, ZNFX1

Column: pone.0042377.s001.xls-109T_vs_109N_down-Unnamed_22
Genes (342): ABHD16A, ACSS1, ACTC1, ADAM19, ADAMTS15, ADAMTS19, ADGRD2, ADGRV1, AGAP9, AGBL4, AHI1, AK4, ALB, ALDH7A1, ALG13, ALOX12B, ANKRD13C, ANKRD13D, ANXA8, ANXA8L1, APOO, ARHGAP18, ARHGAP44, ARMCX5-GPRASP2, ASB6, ASMTL, ATG13, ATP11A, ATP6V0E2, BABAM2, BAIAP2, BBX, BCOR, BTD, C15orf61, CACNA1G, CALCOCO1, CAPN7, CARD19, CASP10, CASZ1, CATIP, CATSPERT, CBR3, CCL14, CCL15, CCL4L1, CCL4L2, CD24, CD79A, CDC42BPA, CDC50A, CDH4, CDK11B, CDYL, CEL, CFLAR, CLCA4, CNN2, CNOT1, CNOT2, CNTN2, COBLL1, COL25A1, COLQ, COPG2, COPS8, CRADD, CRAT, CTDSP2, CXorf58, CYP1B1, CYTH2, DAW1, DBH, DCAF11, DCST1, DGAT2, DHFR, DHRS4, DLC1, DLG5, DNPEP, DPP4, DRC4, DSCAM, EGFLAM, EIF1AX, ELFN2, ELP4, EMX2, ENTHD1, ERBIN, ERG, ERV3-1, EXOSC7, EXPH5, EZH2, FAM169A, FAM25C, FAM25G, FANK1, FAR2, FBXO31, FEM1A, FERD3L, FETUB, FGD4, FHIP1A, FUT1, FZD3, G0S2, G6PC3, GALNT9, GALNTL6, GBP5, GFPT1, GJA9, GJD2, GLB1L, GLIS3, GLYCTK, GPATCH2, GPC5, GPRIN2, GRIP1, GRK3, GSTM3, H2AZ2, HACD2, HACL1, HARBI1, HDAC7, HNRNPLL, HOXA11, HOXA5, HOXA7, HOXC4, HOXC6, HOXD8, HRG, HSD11B1, HSDL1, HSFX1, HSFX2, ICA1, IFNG, IGF2BP3, IGLL5, IGSF1, IL26, INPP4B, IQCH, ISM1, ITCH, JAK1, JMJD1C, KCNG1, KCNJ10, KCNJ14, KCNJ16, KDM4A, KIAA0825, KIAA0930, KLC3, KTI12, LBX2, LDLRAD4, LEPR, LIMS3, LMTK1, LPP, LSS, LZTS2, MAGI2, MAPRE3, MATN1, MIEN1, MMP23B, MORF4L2, MRPL48, MRPS9, MYCBP, MYCL, MYLK, NAALADL2, NAV1, NEBL, NECAP1, NEDD4L, NEK7, NFAT5, NKX2-1, NOX4, NR4A1, NRIP1, NUMA1, NXF2, NXF2B, OPN1MW, OPN1MW2, OR13H1, PANK2, PARD3B, PARD6G, PARVG, PAX2, PCBD2, PCGF1, PDP2, PDPK1, PDZD7, PEA15, PGR, PHF1, PLAGL1, POU5F1, PPARA, PPP1R15B, PPP5C, PPT2, PRKCQ, PRKX, PRPF31, PRR29, PRSS56, PTK7, PTP4A2, PUDP, QSOX1, RAB3B, RABL3, RAE1, RAI2, RAPGEF3, RARA, RASSF8, RBAK-RBAKDN, RBBP4, RBKS, RBM5, REV3L, RFX3, RGL2, RGPD1, RGPD2, RHBDL2, RIPPLY2, RNFT1, RRAGC, RSBN1L, SAPCD1, SART1, SAT2, SCARF1, SEL1L3, SEMA3F, SEMA6D, SF1, SFI1, SH3BP5, SHBG, SHROOM1, SLA, SLC1A7, SLC25A13, SLC44A3, SLC48A1, SLC4A3, SLCO4A1, SMPD1, SNRPB2, SNX14, SPATA6, SPDYE3, SPTLC1, SSBP1, SSX3, SSX4, SSX4B, SSX5, ST3GAL3, STK16, SUSD3, SV2C, SYN2, SYNC, SYT15, SYTL4, TAL1, TANC1, TBR1, TCERG1L, TENM4, TEPSIN, TG, THBS3, TLN2, TMEM131, TMEM244, TNS2, TONSL, TP73, TPM4, TRAP1, TRDN, TRIM3, TTC9, TTN, TUBA4A, TXNDC12, UBE2L3, UBXN2B, UBXN6, UGGT1, UGT1A10, UGT1A4, UGT1A5, UGT1A6, UGT1A7, UGT1A8, UGT1A9, UNC45A, USH2A, VPS52, WBP2NL, WDR24, WDR81, WEE2, WFS1, WLS, WNK3, WT1, ZBTB17, ZBTB20, ZBTB46, ZCCHC10, ZDHHC3, ZNF473, ZNF518A, ZNF577, ZNF710

Column: pone.0042377.s001.xls-110T_vs_110N_up-Unnamed_22
Genes (451): AAGAB, ACAA2, ADAMTS2, ADAMTS6, ADCY5, ADGRG2, ADIRF, ADRM1, AGAP2, AGPAT4, AK1, AKAP19, AKT3, ALDH1A3, ALG3, ALKBH3, ALLC, ANKRD44, ANTXR2, ANXA2, APC2, ARMC2, ARMC5, ATG10, ATP10D, ATP1B4, ATP6V0A2, ATP6V1G3, ATP7B, ATP8A1, ATXN7L1, BCAR3, BCAS3, BCR, BEAN1, BGN, BIN3, BMP1, BMP8A, BRCA1, BRD3, C11orf96, C1GALT1, C8orf44-SGK3, CAMTA1, CANX, CARD8, CARNMT1, CASTOR2, CCDC50, CCNB2, CCR6, CDH12, CEBPZ, CELF2, CEMIP, CEP126, CEP295, CEP43, CFAP61, CFLAR, CHD3, CHD6, CHD8, CHIC1, CHKA, CLCC1, CNN3, CNST, COL18A1, COMMD6, CTAG2, CTDNEP1, CTNNB1, CTSO, CUL1, CUL4B, DBNDD2, DDX10, DENND1B, DESI2, DEXI, DGCR2, DIAPH1, DIP2C, DIPK1B, DLGAP1, DNA2, DNASE1L1, DOLK, DOP1A, DPH5, DPM2, DTD1, DTX2, DUSP4, DYRK2, ECE2, ECHDC1, ECSIT, EDN1, EEIG1, EGFLAM, EIF4A1, EMX2, ENG, EPB41, EPB41L4A, ERCC6, ERCC6L2, ERG, ERGIC3, ERICH6, ERV3-1, ESRP2, ETS2, EXOC4, EXOC6B, EYA2, FAM135A, FAM151B, FAM222B, FAT3, FBLN2, FEM1C, FGD4, FGF14, FGFR1OP2, FGGY, FKBP5, FREM3, FRMPD4, GABARAP, GALNT10, GARIN4, GATC, GBA3, GDF11, GFOD2, GGNBP2, GJD3, GLS, GNAI3, GON4L, GPBP1L1, GRAMD1C, GRAPL, GTF3C3, GUCY1A1, HACD2, HAUS7, HECW2, HELZ, HIKESHI, HLA-B, HNRNPK, HORMAD2, HOXB2, HOXB9, HOXC4, HOXC6, HOXD10, HSD17B1, HSDL2, HSF2BP, IBA57, IFT172, IFT46, IGLL5, IL15RA, IL17RA, INHBA, INPP5F, INVS, IPO13, IREB2, ITCH, ITPRIPL2, ITSN2, JAKMIP3, JAM3, JMJD1C, KCNG3, KCNMB3, KCNQ1, KCNQ3, KDM1A, KDM2B, KIAA1958, KIF13A, KLF17, KLHDC2, KLHL23, KMT2C, KMT2E, LAGE3, LAMA5, LAMP2, LBX2, LCORL, LDB2, LHPP, LHX2, LIMS1, LIMS3, LINGO1, LMNTD2, LONP2, LRCH2, LRCH3, LRRC27, LRRK1, LSG1, LST1, MAGOH, MAP7, MAPKAPK5, MAPT, MAT2A, MCF2L, MCMDC2, MCTS1, MDM2, MELTF, MESD, MET, MFAP3, MIA2, MNX1, MORN1, MPPE1, MR1, MRPS31, MSH6, MSRB3, MTF1, MTFP1, MTHFD1, MVD, MYCN, MYLK, NCOR1, NCR3, NDUFB2, NEK7, NFATC3, NFIB, NIM1K, NLK, NME1-NME2, NME2, NR6A1, NSMCE1, NUP153, NUP210L, ODC1, OGFOD3, OR10R2, ORMDL2, OSBPL9, PACRG, PAN3, PARM1, PAXIP1, PCGF1, PCSK5, PDE2A, PDE4DIP, PDZD2, PEAK1, PGCKA1, PGM3, PHOSPHO2-KLHL23, PIGK, PIK3CD, PIN4, PIP5KL1, PJA2, PKD1L3, PKP4, PLAC1, PLCH1, PLCH2, PLXNA2, PODXL, POLR1E, POM121, POPDC3, PPP2R3C, PRKAG2, PRKAR1B, PRKAR2A, PRKCQ, PRLR, PSMB7, PSMD14, PSMD5, PSMD6, PSPC1, PTGER3, PTP4A1, PTPN14, PTPRC, PTPRN2, PYROXD1, QKI, RAB10, RAB11A, RAB3GAP2, RAB7A, RABGAP1, RAC1, RAD51B, RAF1, RASGRF2, RBPMS, RCC1, RDX, RECQL, RGS20, RHOXF1, RHOXF2, RHOXF2B, RNASEH2B, RNF13, RNF32, RNFT2, ROR1, RPL10, RRP7A, RSBN1L, RUNX1T1, SAMD4A, SARNP, SATB2, SCCPDH, SCML2, SCUBE3, SEC14L1, SEC14L2, SEMA3E, SENP7, SETD7, SETDB1, SFMBT2, SFRP1, SGK3, SHH, SHOC2, SLC12A2, SLC15A3, SLC1A5, SLC24A2, SLC25A13, SLC25A46, SLC2A14, SLC39A10, SLC4A5, SLC7A4, SMAD1, SNAI3, SND1, SPECC1L, SPEN, SPIDR, SPMIP2, SPPL2A, SPPL2C, SRGAP1, SRP9, SRPK2, ST6GALNAC4, ST6GALNAC6, STX3, SULT1A3, SULT1A4, SUMO1, SV2C, SYNGR2, SYT2, TAGAP, TAOK3, TASOR2, TBC1D22A, TBL2, TFCP2, TFIP11, THADA, THBS3, TICAM2, TIPARP, TLDC2, TM6SF1, TMC1, TMED7, TMED7-TICAM2, TMEM132A, TMEM255A, TMEM263, TMEM41B, TMEM44, TMEM64, TNFRSF14, TNPO1, TNRC6A, TOP3A, TOR1AIP2, TPT1, TRAF3IP2, TRAF3IP3, TRAF6, TRAPPC6B, TRIM2, TSHZ2, TSPAN4, TTC21B, TTC39C, TVP23C-CDRT4, UBE2B, UBE2H, UBE2K, ULK4, UNC5B, UNC5C, URGCP, UTY, VPS35L, VWA5B2, WDFY4, WDR47, WWC2, WWOX, XCL1, XRRA1, ZBTB33, ZBTB37, ZDHHC9, ZEB2, ZFHX3, ZFTA, ZMYM3, ZNF117, ZNF44, ZNF496, ZNF532, ZNF577, ZNF674, ZNF74, ZNFX1, ZSCAN30, ZYX

Column: pone.0042377.s001.xls-110T_vs_110N_down-Unnamed_22
Genes (390): ABCC5, ACOT2, ACP1, ACSM5, ADAMTS15, ADAMTS9, ADAMTSL1, ADCY10, ADGB, ADGRV1, ADPGK, AFF1, AGAP9, AGBL4, AHI1, AIFM1, AK4, AKR1C1, AKR1C2, AKR1C3, ALG13, ALG1L2, ANKRD34A, ANKRD35, AP3B2, APOE, APPBP2, ARHGAP18, ARHGEF7, ASXL2, ATP1A1, AXDND1, BABAM2, BBX, BCAS4, BDNF, BLTP2, BORCS8, BORCS8-MEF2B, BRCA1, BZW1, C16orf54, C1orf146, C1orf52, C6orf52, CAB39, CAPN7, CASTOR2, CATSPER2, CBR3, CCAR1, CCDC7, CCDC74A, CCNDBP1, CD160, CD36, CD59, CDC50B, CEL, CFAP206, CIRBP, CLMN, CNOT4, CNTROB, COL9A3, COLEC11, COMMD10, COPA, COPG2, COXFA4L2, CPEB1, CTDP1, CTIF, CTNNA2, CTSK, CYB5D2, DACH2, DCAF6, DCAF8, DDX3X, DDX5, DENND1A, DGKB, DISP1, DMAC2, DNAJC3, DPP4, DTWD2, EDA, EFCAB13, EGFLAM, EHBP1, ELAPOR2, ELK4, ELOA, ENOX1, ENTHD1, ERC2, ESD, EYA4, FAM151B, FAM47E, FANCD2, FANK1, FER, FIBCD1, FKBP1A, FOXK2, FOXO1, FUCA2, FYRD1, GALNT1, GALNT15, GALNT9, GAS6, GCFC2, GCSH, GLG1, GLIS3, GNA14, GPHRA, GPHRB, GPR132, GRID1, GSTM3, GTF2A1L, GTF2I, GTPBP1, H2AZ2, HDAC7, HDHD5, HEXD, HEXIM1, HEXIM2, HIF1A, HJV, HNRNPDL, HNRNPU, HOXA5, HOXB13, HOXB3, HOXB5, HOXB6, HOXC10, HOXD10, HOXD8, HOXD9, HRH1, HS3ST4, HSD17B14, HYCC2, IDI2, INO80D, IP6K2, ITCH, ITGA10, KCNAB1, KCNMA1, KCNQ1, KIAA1671, KLHDC9, KTI12, LAIR1, LAMTOR3, LIMS3, LIN7C, LIX1L, LMAN2L, LPP, LRP8, LRRC8A, LYG1, MAGI1, MAGI2, MAL, MAPKAP1, MATN3, MCPH1, MDM2, MDM4, MEF2B, METAP1, MICAL2, MIDEAS, MIGA1, MLH1, MLLT10, MPC2, MPDU1, MRPL19, MRRF, MYCBP2, MYSM1, NAT8, NBPF10, NBPF11, NCBP1, NCR2, NDST3, NEBL, NEDD4L, NEGR1, NGRN, NMRK1, NNT, NOX4, NR2C2, NR3C1, NR4A1, NREP, NTN4, NUDT15, NUDT16, NUDT17, OAZ1, OGFOD3, OPCML, OSTF1, PAK1IP1, PAM, PCBD2, PCDH11X, PCDH17, PCMTD1, PDE11A, PDE4D, PDIK1L, PDS5A, PDZK1, PEAK1, PEX11B, PFN2, PHC2, PHC3, PHKA1, PIAS3, PITPNM2, PKHD1, PLEKHA4, PLXNA4, POLA1, POLR3C, POLR3GL, POP4, PPARA, PPARD, PPP2R2D, PPP5C, PRKCE, PRKCH, PRKCQ, PRRC2C, PTK7, PTPRG, QSOX1, RAB3GAP2, RABGAP1L, RABL2A, RABL3, RAD51, RALGAPA1, RAPGEF3, RARS2, RASA2, RB1CC1, RBKS, RBM14, RBM14-RBM4, RBM34, RBM39, RBM8A, RCC1, RERE, RFXANK, RGL4, RGPD1, RGPD2, RHD, RNF115, RNF186, RO60, ROBO2, RPA1, RREB1, RTN4IP1, RYK, SCAI, SCARB2, SCCPDH, SDCBP2, SDK2, SELL, SEMA6D, SERF1A, SERF1B, SERINC5, SERPINB9, SET, SF1, SH3YL1, SHMT2, SIAE, SLC16A1, SLC22A5, SLC24A2, SLC25A6, SLC41A1, SMARCA5, SMIM14, SMN1, SMN2, SMPD1, SNRPC, SOD2, SOX15, SP3, SPATA6, SPECC1L, SPIN1, SRSF1, SSX3, SSX4, SSX4B, SSX5, ST3GAL3, ST7, STAG2, STARD4, STON1-GTF2A1L, STON2, SUCLA2, SVIL, SYN2, TAF9B, TANC1, TBL1XR1, TCERG1L, TCF21, TEX264, TFDP1, TFDP2, TLN2, TMEM131, TMEM244, TMEM245, TMEM70, TNFSF10, TOP1, TPM3, TPST2, TRAPPC1, TRAPPC13, TRIM23, TSC1, TSC22D2, TSHZ2, TXNDC12, TXNIP, UBE2Q1, UCHL5, UGDH, USP54, VCF1, VHL, VTI1A, WAC, WASL, WBP2NL, WDR35, WDR81, WNK3, WT1, XKR4, YME1L1, ZBTB46, ZDHHC4, ZEB2, ZFAND1, ZFHX2, ZFP91, ZMPSTE24, ZNF282, ZNF287, ZNF41, ZNF485, ZNF667, ZNF710, ZNF81, ZSWIM8, ZZEF1

Column: pone.0042377.s001.xls-119T_vs_119N_up-Unnamed_22
Genes (500): ABHD17B, ACAA2, ACACA, ADAMTS2, ADAMTS6, ADCY5, ADGRG2, ADIPOR2, ADRM1, AGAP1, AGO4, AGPAT4, AKAP19, AKAP9, AKT3, ALG13, ALKBH3, ALS2, AMY2B, ANKRD44, ANTXR2, APC2, APLNR, ARHGAP15, ARHGAP40, ARHGAP5, ARID4A, ARL17A, ARMC2, ASCC1, ASH1L, ASXL2, ATG10, ATG12, ATP10D, ATP6V0A2, ATP6V1G3, ATP7B, ATRN, ATXN1, BANK1, BCR, BICC1, BIN3, BMP8A, BRD3, BRWD1, BTBD2, BTBD8, C16orf90, C1GALT1, C9orf85, CA6, CALN1, CAMTA1, CARD14, CARD8, CARNMT1, CASP12, CCDC141, CCDC50, CCDC74B, CCL4L1, CCL4L2, CCN4, CCNT2, CCR6, CD58, CD59, CDC42EP3, CDC50B, CDC73, CEBPZ, CEMIP, CEP295, CEP43, CEP57, CEP95, CFAP206, CFAP61, CFLAR, CHKA, CLEC4A, CLMN, COL18A1, COMMD6, COPA, COXFA4L2, CSF2RA, CSMD3, CTAG2, CTSO, CUL1, CXADR, CYP17A1, CYP21A2, DENND3, DEXI, DHX15, DIAPH1, DIP2C, DIPK1B, DMD, DNAAF2, DOP1A, DTX2, DUSP4, DUSP7, DYNLL2, DYRK2, EGR3, EIF4E3, ENO1, ENPP1, ENTPD1, EPB41L4A, EPB41L5, EPS15L1, ERCC6L2, ERG, ERV3-1, ESRP2, ETS2, EXOC4, EXOC6B, EXPH5, EYA2, FAM151B, FAM156A, FAM156B, FAM184B, FAM222B, FAM47E, FAT3, FBLN2, FBRS, FBXL20, FGD6, FGF13, FGF14, FGFR1OP2, FKBP5, FOSL2, FRAT2, FRG1, FRK, GALNT1, GALNT15, GCM2, GCNT2, GDF11, GFOD2, GNAI3, GNPTG, GPBP1L1, GPN3, GPR157, GTF3C3, GUCY1A1, H2AJ, HEATR1, HELZ, HHIP, HIF1A, HIKESHI, HLA-B, HLA-F, HMGB1, HNRNPU, HORMAD2, HOXA3, HOXA4, HOXB2, HOXC9, HSF2BP, IFT172, IL17RA, IL6ST, INPP5B, INPP5F, INTS6, IRF2BP2, ITPRIPL2, ITSN2, JMJD1C, JMY, JPH3, KALRN, KCNG3, KCNMB3, KCNQ1, KCNQ3, KDM1A, KDM2A, KIAA1217, KIF23, KIFC1, KLF6, KLHDC1, KLHDC2, KLHL23, KMT2C, KMT2E, KPTN, KRT18, LAGE3, LAMTOR3, LCAT, LDB2, LGALS8, LIMS1, LIMS3, LMF1, LMNTD2, LPIN2, LPP, LRCH2, LRCH3, LRR1, LRRC27, LRRC37A2, LRRC40, LRRFIP1, LSG1, LST1, LYG1, LYST, MAP7, MAPKAPK2, MAPKAPK5, MAPRE2, MAPT, MAT2A, MBNL2, MCF2L, MCMDC2, MDM2, MERTK, MESD, MET, METAP1, MFAP3, MGAT2, MPPE1, MR1, MRPS22, MRPS6, MSH6, MTFP1, MTHFD1, MVD, MYSM1, MZT2A, NAPA, NBPF11, NCOR1, NCR3, NEK7, NEMF, NFATC3, NHLRC2, NMBR, NR4A1, NR6A1, NSD1, NSMCE2, NTN4, NUFIP2, NUP153, NUP210L, NUTM2G, OGFR, ORMDL2, OSBPL9, OSGEPL1, PAFAH1B2, PAN3, PAPSS1, PAQR5, PARG, PARP8, PCDH11X, PCDH11Y, PCGF3, PCSK5, PDCD6IP, PDE1C, PDE8B, PDIA5, PEAK1, PEBP4, PGM3, PGM5, PHF14, PHOSPHO2-KLHL23, PHRF1, PITPNB, PJA2, PLAC1, PLAGL1, PLPP1, PLXNA2, PLXNC1, PODXL, POLE2, POLK, POMZP3, POPDC3, POTEF, POU2F1, PPP2R3C, PRKAG2, PRKAR1B, PRKCH, PRLR, PROSER2, PRRC2C, PSIP1, PSMA3, PSMB7, PSMB8, PSMD14, PSMD5, PSPC1, PTPN14, PTPRC, PTPRD, PTPRG, PTPRM, PTPRT, PURA, PYROXD1, RAB11A, RAB7A, RABL2A, RABL2B, RAF1, RALGPS2, RCAN1, RCC1, RCHY1, RCOR1, RDX, RECQL, REPS1, RIPOR3, RNASEH2B, RNF11, RNF13, RNF32, ROR1, RORA, RPH3AL, RPL36AL, RPS29, RSBN1L, RSU1, RTCA, RUNX1, RUNX1T1, S1PR1, SAMD4A, SARNP, SATB2, SAXO1, SCARB2, SCML2, SCUBE3, SDCCAG8, SEC14L1, SEC14L2, SERHL2, SERINC5, SETDB1, SFMBT2, SHMT2, SIAH1, SLC12A2, SLC15A3, SLC16A4, SLC17A5, SLC25A21, SLC2A14, SLC2A5, SLC2A7, SLC38A2, SLC4A5, SLC9A3, SMARCA5, SNAI3, SND1, SOX8, SPCS3, SPEN, SPPL2C, SPTBN1, SRGAP1, SRP9, SRPK2, SRSF11, STAG2, STAU1, STX3, TAF9B, TAOK1, TAP1, TASOR2, TBC1D22A, TCF12, TCF7L1, TESC, TFCP2, THAP6, THOC2, THUMPD2, TIA1, TICAM2, TIPARP, TLDC2, TM6SF1, TMC1, TMED7, TMED7-TICAM2, TMEM132A, TMEM263, TMEM41B, TMEM44, TMEM64, TNFRSF10A, TNFRSF14, TNFSF10, TNPO1, TNXB, TOMM20L, TOMM6, TOR1AIP1, TOR1AIP2, TPRG1, TRAF3IP2, TRAF3IP3, TRAF6, TRAM2, TRAPPC6B, TRHDE, TRIM2, TSHZ3, TSLIG2, TTC28, TTC39C, TTN, TWIST1, TYROBP, UACA, UBAC2, UBE2B, UBE2H, UBL7, UBR7, UBXN7, UCHL5, UFSP2, UHMK1, UNC5C, UNKL, URI1, USPL1, UTY, VAPB, VPS35L, VWA8, WDR47, WHR1, WWC2, WWOX, XKR4, XRRA1, YIPF6, ZBTB37, ZC3H11A, ZDHHC20, ZEB1, ZEB2, ZFAND1, ZFHX3, ZFTA, ZFY, ZMAT1, ZNF117, ZNF140, ZNF280D, ZNF318, ZNF367, ZNF532, ZNF547, ZNF577, ZNF674, ZNF704, ZNFX1, ZSCAN2, ZYX

Column: pone.0042377.s001.xls-119T_vs_119N_down-Unnamed_22
Genes (726): A1BG, ABCA1, ABCA3, ABCB5, ABCB8, ABCC5, ABCD1, ABHD16A, ABI2, ABO, ACMSD, ACSF3, ACSS1, ACTG1, ADAM19, ADAMTS15, ADAMTS16, ADARB2, ADCY10, ADGRD2, ADGRG6, ADGRL3, ADGRV1, ADORA2A, AGAP9, AGBL4, AIFM1, AK4, AKAP13, ALDH1A3, ALG13, ALG1L2, ALOX12B, ALPL, ANKRA2, ANKRD13D, ANXA8, ANXA8L1, AP3B2, API5, APOE, APOO, APP, AREG, ARHGAP44, ARHGEF28, ARID1A, ARIH2, ASAH1, ASB6, ASH1L, ASTN2, ATAD2B, ATG13, ATL2, ATP11A, ATP13A5, ATP5MC2, ATP6AP1, ATR, BABAM2, BAIAP2, BASP1, BBX, BCL2L11, BCL2L13, BCOR, BDNF, BICRA, BIRC6, BLOC1S3, BMP1, BMP7, BOK, BORCS8, BORCS8-MEF2B, BPHL, BTF3, BTRC, C10orf71, C1orf116, C1orf174, C21orf91, C9orf40, CACNA1G, CACNB2, CAMTA2, CAPN7, CARD19, CARNMT1, CASK, CASP10, CASTOR2, CASZ1, CATSPERT, CCDC106, CCDC120, CCDC134, CCL14, CCL15, CCNB3, CCNT2, CCT5, CD38, CD79A, CDC42BPA, CDC42EP3, CDC50A, CDH4, CDK6, CDPF1, CDYL, CEBPZ, CEL, CELF1, CENPM, CEP170, CFAP44, CFAP47, CFL2, CFLAR, CFTR, CHFR, CHRNA4, CHUK, CIAO3, CIB2, CLCA4, CLDN11, CLIC5, CLXN, CNN2, CNOT1, CNOT2, CNTF, CNTROB, COL1A1, COL26A1, COL4A3, COL9A3, COPS7B, COPS8, CPEB1, CRAT, CRNN, CROCC, CROT, CTDSP2, CTIF, CTPS2, CTSD, CWF19L1, CXorf58, CYP11A1, CYP1B1, CYTH2, DAW1, DBNDD2, DCAF11, DCAF6, DCAF8, DCLK1, DCST1, DDX3X, DENND1A, DGAT2, DGKH, DHFR, DHRS4, DIRAS1, DLC1, DLGAP4, DNPEP, DPP4, DRC4, DSCAM, DXO, DYNLL1, EDEM2, EFCAB13, EGFLAM, EHBP1, EIF1AX, EIF4E2, ELAVL2, ELFN2, ELOA, ELOVL2, EMC10, EMILIN1, EMX2, ENOX1, ENTPD3, EPDR1, EPHB2, EPSTI1, ERBB4, ERBIN, ERC1, ERC2, ERG, ERI3, ESAM, EXOC3L4, EXT1, EZH2, F11R, FAM114A1, FAM151B, FAM169A, FAM25C, FAM25G, FAM53B, FANK1, FAS, FBLN1, FBLN2, FBXO31, FDPS, FEM1A, FERD3L, FETUB, FGD5, FHIP1A, FIBCD1, FMNL1, FMR1, FOXD1, FOXM1, FUT1, G0S2, G6PC3, GALNS, GALNT10, GAS6, GBP5, GCFC2, GCSH, GFPT1, GHRL, GJA9, GLIS3, GLYCTK, GNA12, GNAS, GOLGB1, GPATCH2, GPC5, GPKOW, GPR107, GPR132, GPRIN2, GRID1, GRIN1, GRIP1, GRK3, GRM8, GSTM3, H2AZ2, HAND2, HARBI1, HDAC9, HDGFL1, HDHD5, HEXIM1, HHATL, HIC1, HIRA, HLA-F, HM13, HMG20A, HNRNPU, HOXA1, HOXA11, HOXA5, HOXA7, HOXB13, HOXB3, HOXB5, HOXB6, HOXC10, HOXC4, HOXC6, HOXD10, HOXD13, HOXD4, HRG, HSD11B1, HSD17B14, HSDL1, HSFX1, HSFX2, HSP90B1, ICA1, IDI2, IFITM3, IFNG, IGF2BP3, IGLL5, IL10RA, IL1R2, IL1RAP, IL21R, IL26, INPP4B, INSL3, IPPK, IQGAP2, IQSEC3, ISM1, JAK2, JMJD1C, KBTBD4, KCNAB1, KCNG1, KCNIP2, KCNJ14, KCNQ1, KDELR2, KDM4A, KHK, KIAA0825, KIAA0930, KIAA1671, KIAA1755, KIF20B, KIF21B, KLC3, KLHL6, KPNA5, KTI12, LAIR1, LBX2, LCN6, LDLRAD4, LEPR, LHFPL3, LIN7C, LIX1L, LMTK1, LPP, LPXN, LRBA, LRP8, LRRC8B, LRRC8C, LRRN2, LSS, MAFG, MAGI2, MAGI3, MAGIX, MAP3K14, MATN1, MAZ, MCF2L, MCTP1, MECOM, MED27, MEF2B, MEI1, MELTF, MID1IP1, MIEN1, MINDY4, MMP23B, MMP25, MMS22L, MOB2, MOBP, MOGAT1, MORF4L2, MPC2, MPHOSPH8, MRPL19, MRPL48, MRPS9, MSC, MSH3, MTHFD2, MTMR7, MTURN, MYCBP, MYCBP2, MYCL, MYL9, MYO1E, N4BP2L2, NAALADL2, NAT8, NAV1, NAV2, NCBP1, NCBP2, NCR1, NEBL, NECAP1, NEK11, NEK7, NES, NFAT5, NHERF4, NKX2-1, NLRP9, NME7, NMRK1, NOVA1, NOX4, NR2C2, NR2F1, NR6A1, NRCAM, NREP, NRIP1, NT5C, NT5DC1, NUDT16, NUMA1, NUP98, NVL, NXF2, NXF2B, OIP5, OPCML, OPN1MW, OPN1MW2, OSTF1, OTP, PANK2, PARD3, PARD3B, PARD6G, PARM1, PBX3, PCBD2, PCDH17, PCDH7, PCDH9, PCDHB14, PCDHB2, PCGF1, PCOLCE, PCYT1B, PDE11A, PDE6B, PDIK1L, PDLIM2, PDPK1, PEA15, PEX11B, PGAP2, PGC, PGR, PHC1, PHF1, PHYHIPL, PIEZO1, PLAGL1, PLCE1, PLEC, PLEK, PLEKHA4, PLOD2, PLP1, PLP2, PLPP3, PLXNA4, PLXNB3, PODN, POLA1, POP4, POTEG, POU5F1, PPARA, PPARD, PPP1R15B, PPP1R3F, PPP1R9A, PPP2R2D, PPP2R5E, PPP3CC, PPP5C, PRAC1, PRAF2, PRKAB2, PRKCQ, PRKRA, PRKX, PRPF31, PRR29, PRRC2B, PRRC2C, PRRT2, PRSS2, PSD4, PSMD13, PTDSS2, PTGES2, PTN, PTP4A2, PTPRN2, PTPRT, PUDP, PUM2, QSOX1, QTMAN, RAB11FIP2, RAB3B, RAB5A, RABL3, RAD51, RAE1, RAI2, RALGAPA1, RAP2B, RAPGEF3, RARA, RB1, RB1CC1, RBAK-RBAKDN, RBKS, RBM25, RBM33, RBM39, RBM5, RBM8A, RCBTB2, RFX3, RFX5, RFXANK, RGL2, RGPD1, RGPD2, RHBDL2, RIMBP2, RIPK2, RIPPLY2, RNF144A, RNF186, RNF207, RNFT1, RNLS, ROGDI, ROS1, RPA1, RPL14, RPS7, RRAGC, RREB1, RSBN1L, RUNDC3A, SAT2, SCARF1, SCCPDH, SCIN, SDK2, SEL1L3, SEMA3F, SEMA5A, SEMA6A, SERINC5, SERPINB9, SESN1, SET, SEZ6L, SFI1, SFPQ, SFXN5, SH3BP5, SH3TC2, SHANK2, SHBG, SHROOM1, SHROOM3, SIX3, SLC15A1, SLC16A1, SLC1A7, SLC24A2, SLC29A2, SLC32A1, SLC41A1, SLC44A3, SLC4A3, SLC5A10, SLC7A13, SLIT3, SMARCA5, SMG5, SNAP25, SNAP47, SNCA, SNRPB2, SNX14, SNX20, SNX5, SOHLH1, SOX17, SPATA32, SPDYE3, SPIN1, SPTLC1, SREBF2, SRRT, SSBP1, SSX3, ST3GAL3, ST6GALNAC2, ST7, ST8SIA4, STAG1, STARD4, SUSD3, SYN2, SYS1, SYT15, SYT2, SZT2, TAL1, TANC1, TANGO2, TAX1BP1, TBC1D8, TCERG1L, TCF7, TEF, TENM4, TEPSIN, TFAP2A, TFDP1, TFE3, TGIF2, TIAM1, TIMMDC1, TLN2, TLR4, TMEM131, TMEM18, TMEM248, TMEM39B, TMEM59, TMPRSS3, TMPRSS4, TNFRSF13C, TONSL, TOR1AIP2, TP53TG5, TP73, TPM4, TRAPPC1, TRHDE, TRIM3, TRIM39, TRIM54, TRPA1, TRPC5, TRPV2, TSC1, TSC22D2, TSHZ2, TSNAX, TSSK4, TSTD1, TTC21B, TTC9, TTN, TXNDC12, UBE2L3, UBE2Q1, UBFD1, UBXN10, UBXN6, UGGT1, UGT1A10, UGT1A4, UGT1A5, UGT1A6, UGT1A7, UGT1A8, UGT1A9, UNC45A, UNK, UPB1, URB1, USP54, UTP15, VPS13A, VWA8, WAC, WARS2, WASHC1, WBP2NL, WDFY2, WDFY3, WDR11, WDR45, WEE2, WFIKKN2, WFS1, WHR1, WNK3, WT1, WWC3, XKR6, ZBTB10, ZBTB17, ZBTB20, ZBTB46, ZDHHC4, ZEB2, ZFHX2, ZFP91, ZMYM6, ZNF282, ZNF287, ZNF335, ZNF473, ZNF497, ZNF518A, ZNF521, ZNF608, ZNF710, ZNF804A, ZNF821, ZNF837, ZNRF1

Column: pone.0042377.s001.xls-120T_vs_120N_up-Unnamed_22
Genes (348): AAGAB, ABL2, ADAMTS2, ADAMTS6, ADAMTSL1, AGAP1, AGAP9, AGPAT4, AIMP2, AK1, AKR1C1, AKR1C2, AKR1C3, AKT3, ALDH1A3, ALS2, AMY2B, ANKRD34A, ANKRD35, ANXA2, ARHGAP40, ARMC2, ARMC9, ASH1L, ASXL2, ATF7IP, ATG10, ATP6V0E2, ATP6V1G3, ATP7B, ATRN, AVL9, AXDND1, BIRC5, BRCA1, BTBD19, BZW1, C1RL, C8orf44-SGK3, CAMTA1, CAP2, CASK, CASTOR2, CATSPER2, CBX5, CCL4L1, CCL4L2, CD160, CD44, CD58, CDC27, CDC73, CDH12, CEP295, CES2, CFLAR, CIAO2B, CLEC4A, CLIC2, CMIP, CMTM6, COPA, COXFA4L2, CPEB3, CRLS1, CUL1, CYREN, DDX10, DDX3X, DDX5, DENND3, DESI1, DESI2, DHFR, DIAPH1, DLAT, DMD, DPM2, DPYD, DTWD2, DUSP4, DYNLL1, ECSIT, EDA, EEIG1, EGFLAM, EIF4A1, ELAPOR2, ENG, ENOPH1, EPB41L4A, EPS15, EPS15L1, EXOC4, EXOC6B, EYA2, FAM110A, FAM86B1, FANCC, FBRS, FEM1C, FER, FKBP5, FLRT2, FMN2, FRAS1, FRK, FTO, GAB1, GALNT10, GALNT18, GBA3, GDF11, GGNBP2, GIGYF2, GJD3, GLB1, GLS, GNA14, GNAI3, GOLPH3, GON4L, GPHRA, GPHRB, GRAMD1C, GRIN2B, H2AJ, HELZ, HIKESHI, HINT1, HJV, HNRNPA1, HNRNPDL, HNRNPU, HOXA1, HP1BP3, HYCC2, IFT172, IGFBP7, IGLL5, IL17RA, ILRUN, INVS, IRAK3, IRF2BP2, ITCH, ITGA10, ITPRIPL2, JAM3, JMJD1C, KALRN, KCNQ3, KIAA1671, KIF11, KIF13A, KLF17, KLF6, KMT2C, LAMA3, LAMA5, LCORL, LHPP, LIMS1, LIMS3, LIX1L, LOXL1, LPP, LRRFIP1, LRRK1, LSG1, LST1, LYST, MAP7, MCMDC2, MCTP2, MDM2, MED30, MELTF, MET, MIGA1, MLLT10, MRPS27, MSRB3, NAALADL2, NBPF10, NBPF11, NCR3, NEGR1, NEK7, NIM1K, NOP14, NOP56, NR3C1, NSD1, NTM, NTN4, NUDT17, NUP153, NYX, ODC1, OIT3, ORMDL2, OSBPL9, P3H2, PAM, PCDH11X, PCDH11Y, PCYT1B, PDE4DIP, PDE8B, PDIA3, PDIA5, PDS5A, PDZK1, PEX11B, PIAS3, PIKFYVE, PIN4, PIP5KL1, PIWIL3, PJA2, PMS2, POLR3C, POLR3GL, POMZP3, PPIAL4D, PPIAL4F, PRKCQ, PRLR, PRRC2C, PRSS57, PSMA8, PSMB8, PSMD14, PTCD2, PTPN14, PTPRC, RAB10, RAB3GAP2, RAB5IF, RAB7A, RAD51B, RALGPS2, RASA2, RBM34, RBM8A, RCC1, RCOR1, RGMB, RNF11, RNF115, RNF13, ROBO2, RPGRIP1L, RPS2, SAP30L, SARNP, SCCPDH, SCML2, SEC14L1, SEMA4D, SENP7, SERF1A, SERF1B, SET, SETD7, SFMBT2, SGK3, SGPP2, SHMT2, SIDT1, SKAP2, SLA2, SLC15A3, SLC22A4, SLC22A5, SLC2A14, SLC38A2, SLC4A5, SLC75A1, SLC9B1, SMARCA5, SMN1, SMN2, SND1, SOD2, SP3, SPECC1L, SPIN1, SRGAP1, SRPK2, SRSF1, ST3GAL1, ST6GALNAC4, ST6GALNAC6, STAU1, STIM1, STX3, SUMO1, SVIL, SYNE1, TAP1, TBL2, TESC, TESK2, TFCP2, TJP1, TLDC2, TLK2, TMC1, TMEM131, TMEM132A, TMEM140, TMEM44, TMX2, TNPO1, TNPO3, TNRC6B, TOP1, TP63, TPST2, TRIM2, TRNAU1AP, TSBP1, TSHZ2, TTC39C, TVP23C-CDRT4, TXNIP, UBAC2, UBE2L3, UBE3A, VWA8, WDFY2, WDFY4, ZC3H11A, ZDHHC20, ZEB2, ZNF286A, ZNF318, ZNF44, ZNF485, ZNF496, ZNF544, ZNF668, ZNF8, ZNF81, ZNFX1, ZYX
